Paper: PMC6812052
Source: Rummagene, which extracts columns of genes from supplementary tables. Genes are given as human symbols even where the study used another organism, and not in the table's order.

Column: main.nxml--Atom
Caption: Table 5, Table 6, Table 7, Table 8, Table 9, Table 10, Table 11, **Table 12**  Torsion angles for 3,6-dimethoxyphenanthrene-9,10-dicarbonitrileC3O1C12C13C11C4C7C14C8O2C2C10C6
Genes (11): C7, BBS9, C5, C4A, C3, SUPT20H, C6, C12orf57, C2, C9, PLAC8

Column: main.nxml--Atom_1
Caption: Table 5, Table 6, Table 7, Table 8, Table 9, Table 10, Table 11, **Table 12**  Torsion angles for 3,6-dimethoxyphenanthrene-9,10-dicarbonitrileC3O1C12C13C11C4C7C14C8O2C2C10C6
Genes (10): C3, C5, C7, C9, C2, C6, SUPT20H, C4A, C12orf57, PLAC8

Column: main.nxml--Atom_2
Caption: Table 5, Table 6, Table 7, Table 8, Table 9, Table 10, Table 11, **Table 12**  Torsion angles for 3,6-dimethoxyphenanthrene-9,10-dicarbonitrileC3O1C12C13C11C4C7C14C8O2C2C10C6
Genes (10): C3, C4A, C6, C12orf57, C9, C7, SUPT20H, PLAC8, BBS9, C2

Column: main.nxml--A
Caption: Table 5, Table 6, Table 7, Table 8, Table 9, Table 10, Table 11, **Table 12**  Torsion angles for 3,6-dimethoxyphenanthrene-9,10-dicarbonitrileC3O1C12C13C11C4C7C14C8O2C2C10C6
Genes (9): C2, C6, C3, C9, SUPT20H, PLAC8, C5, C7, C12orf57

Column: main.nxml--B
Caption: Table 5, Table 6, Table 7, Table 8, Table 9, Table 10, Table 11, **Table 12**  Torsion angles for 3,6-dimethoxyphenanthrene-9,10-dicarbonitrileC3O1C12C13C11C4C7C14C8O2C2C10C6
Genes (9): C5, C4A, C2, SUPT20H, C9, C7, C3, C6, C12orf57

Column: main.nxml--C
Caption: Table 5, Table 6, Table 7, Table 8, Table 9, Table 10, Table 11, **Table 12**  Torsion angles for 3,6-dimethoxyphenanthrene-9,10-dicarbonitrileC3O1C12C13C11C4C7C14C8O2C2C10C6
Genes (7): C3, C2, C12orf57, SUPT20H, C6, C4A, C7

Column: main.nxml--D
Caption: Table 5, Table 6, Table 7, Table 8, Table 9, Table 10, Table 11, **Table 12**  Torsion angles for 3,6-dimethoxyphenanthrene-9,10-dicarbonitrileC3O1C12C13C11C4C7C14C8O2C2C10C6
Genes (5): C4A, C2, C6, F2, C9
